Paper: PMC11438283
Source: Rummagene, which extracts columns of genes from supplementary tables. Genes are given as human symbols even where the study used another organism, and not in the table's order.

Column: 40001_2024_2035_MOESM2_ESM.xlsx-Table_S1-Table_S1
Genes (6): ACTB, CAPZB, CD2AP, IQGAP1, MYH9, PDLIM1

Column: 40001_2024_2035_MOESM2_ESM.xlsx-TableS4-TableS4
Genes (171): ACAP1, ACKR1, AIM2, ALOX12B, ALOX5, ANKRD22, ANXA2R, APOL3, ARHGAP45, ARHGEF4, BANK1, BHLHA15, BNIPL, C1QA, C2, C4B, C7, CCL22, CCL4, CCL4L2, CCR4, CD14, CD247, CD300E, CD38, CD48, CD5, CD69, CD72, CD8B, CIDEA, CLIC2, CNFN, CRABP2, CRTAM, CSF2RB, CSF3R, CXCL10, CYTH4, DDO, DDX60, DENND2D, DOK2, DOK3, DUOX1, ESRP2, EVPL, FAT2, FBXO6, FCRL3, FERMT1, FGL2, FLG2, FPR3, FUT7, GAL, GAPT, GBP2, GBP3, GCNT1, GCSAM, GJB2, GZMB, HAVCR2, HLA-DMA, HLA-DOA, HLA-DPB1, HLA-DQA2, HLA-DQB1, HLA-DRB1, HTRA4, HVCN1, ICAM2, IDO1, IGL, IKZF1, IL12RB1, IL18, IL2RA, IL34, IRF1, ITGAM, JAML, JUP, KLC3, KLHDC7B, KLK13, KMO, KRT14, LAG3, LAMP3, LGALS7B, LILRB3, LILRB4, LOC102724971, LPAR5, LY6G6C, MAL2, MARCHF1, MFNG, MMP9, MNDA, MRC1, NCF4, NCOR2, NECAB2, NECTIN1, NEXN, NLRC3, NLRP1, OAS1, OLR1, P2RX1, P2RX5, PCED1B, PCSK2, PIGR, PIK3AP1, PIK3CG, PIK3R5, PIK3R6, PKP1, PRG4, PSMB8, PSME2, PSTPIP2, PTPN22, PTPRC, PYHIN1, RAB39B, RAPGEFL1, RASSF5, RSAD2, SACK1G, SASH3, SCEL, SCIMP, SECTM1, SERPINA1, SERPINB2, SFRP4, SH2D2A, SH2D3C, SLA2, SLAMF1, SLAMF7, SLC15A3, SLC40A1, SMCO4, SNAI3, SOD2, SOWAHD, SPRR2A, STAC3, STAP1, TNFAIP2, TNFRSF9, TNFSF10, TNFSF11, TNFSF13B, TNNI2, TOX2, TRAT1, TTC9, TXK, TYMP, VCAM1, VPREB3, VSIR, ZAP70, ZG16B
